Source: Rummagene, which extracts columns of genes from supplementary tables. Genes are given as human symbols even where the study used another organism, and not in the table's order.

Genes (28): MYCT1 BMPR2 E2F8 AKT1 ID2 HES1 ID1 SMAD1 HAMP SMAD9 KDM4A REV3L SMAD4 VAMP3 GAPDH PITX2 BMP4 BMPR1A SMAD7 BBC3 CDK1 SOX2 BMP2 SMAD5 YAP1 PPARD AFP CCN2
Column: 13578_2025_1472_MOESM1_ESM.docx-0-Gene

Genes (5): GAPDH KDM4A ID2 ID1 SMAD5
Column: 13578_2025_1472_MOESM6_ESM.pdf-10-Unnamed_0

Paper: PMC12482258
